Paper: PMC8716768
Gene lists read by software from the paper's tables and supplementary files (Rummagene). Names were converted to human gene symbols, whatever the organism studied; row order is not kept.

Column: Table6.xlsx-DEHmRNAs-Differentially_expressed_hypoxia-related_mRNAs_in_the_co-expression_network
Caption: Click here for additional data file
Genes (13): GAPDH TPD52 FOS MIF COL5A1 SIAH2 CA12 IL6 EFNA1 JUN PLAUR CXCR4 NR3C1

Column: Table6.xlsx-DEHmRNAs-Unnamed_1
Caption: Click here for additional data file
Genes (29): PLAUR SERPINE1 EFNA1 CA12 PYGM CAVIN1 JUN SRPX ZFP36 NR3C1 TPD52 IL6 IER3 CCN5 PCK1 COL5A1 CAV1 BGN ENO2 TPI1 DCN AKAP12 CXCR4 SIAH2 FOS FBP1 GAPDH CCN1 MIF

Column: Table6.xlsx-DEHmRNAs-Unnamed_2
Caption: Click here for additional data file
Genes (48): ALDH1A3 KRT19 ABCB1 PFKFB4 THBS2 HGF PLAUR CCL2 PPARA PLAU JUN FOS HLA-DQB1 COL5A1 SIAH2 COL5A2 GAPDH TAGLN TXNIP SIRPA BHLHE41 MMP13 KDR EFNA1 TPD52 NT5E FKBP4 FN1 ANXA1 EPAS1 LRP1 MET SPP1 LEP LRP8 CA12 CXCR4 CTSD NR3C1 KRT18 ADM EGR1 IL6 MIF CDK1 TEK NR4A1 CA9
